Source: Rummagene, which extracts columns of genes from supplementary tables. Genes are given as human symbols even where the study used another organism, and not in the table's order.

Genes (7): CYP19A1, EEFSEC, EVI2A, GLDN, HEY2, SKAP1, SNX11
Column: 42003_2021_Article_2745.nxml--Gene
Caption: data from six related or biologically relevant tissues. The first multi-tissue TWAS analysis using S-MultiXcan**1**  Genes significantly associated with endometrial cancer risk as identified by S-MultiXcan and colocalizationEEFSECHEY2GLDNCYP19A1EVI2ASKAP1SNX11

Paper: PMC8531339
